Paper: PMC9386163
Source: Rummagene, which extracts columns of genes from supplementary tables. Genes are given as human symbols even where the study used another organism, and not in the table's order.

Column: fcvm-09-955838.nxml--Unnamed_0
Caption: analysis (Figure 2F). The most significant differentially expressed DEmRNAs and DEcircRNAs were shown in **Tables 1**  Top20 differentially expressed mRNA between normal tissue and AAAsGene symbolHBA2HBBRNA28S5CTSZRPL10AS100A4MT1MRPS17RPL21FOSBMT1XPPP1R3CUBBZBTB16RPL26SCRG1IL6CXXC5MAOASIK1
Genes (18): ZNF575, DYNLL1, LSM2, MSTN, LARP7, FHOD1, NAPSA, WDR82, ACOT2, CARM1, FAM156A, BRINP3, UBE3C, ABI1, CNGA3, NR2F6, XPA, LEPR

Column: fcvm-09-955838.nxml--Unnamed_3
Genes (19): CTSZ, RPS17, PPP1R3C, ZBTB16, S100A4, RPL10A, UBB, RPL26, MAOA, MT1X, SCRG1, RPL21, CXXC5, HBB, HBA2, IL6, SIK1, FOSB, MT1M
